Paper: PMC10894295 (part 1 of 2)
Source: Rummagene, which extracts columns of genes from supplementary tables. Genes are given as human symbols even where the study used another organism, and not in the table's order.

Column: 41598_2024_55189_MOESM3_ESM.xlsx-Broad_domain-associated_genes-TSC
Genes (832): SLC4A2 SLC2A1 SLC12A9 CDC37 DUSP5 CPEB2 C6orf132 TRIM7 BCAN GASK1B FKBP3 AKIRIN2 C1orf50 HEXIM1 RPL13 PCGF2 CRIM1 MAN2A1 PTCH1 ISG20L2 U2AF2 RAB10 RNASEK CD9 PAXX RPS2 DGKD HNRNPH1 PRRC2B NPEPPS CDK12 SLC39A9 FSCN1 POLH ALKBH5 ELF1 NR3C2 NAP1L4 ADGRF3 KLF6 ENAH KRT8 RPL11 SIGLEC6 ACTN1 RPL4 PEBP1 GYS1 MFSD12 LIMA1 SMS SHC1 RPS5 PCBP1 HNRNPU TGS1 PGAM1 CLDN6 ITGB1BP1 WNK1 ZNRD2 PANK2 RHPN2 KLF5 PKP3 TMEM245 ZFC3H1 KPNA4 SF3A2 ERBIN VHL AMD1 CENPT RASA1 CUL4A RSBN1L ATF4 TUBB CTBP2 STK10 QKI TENM3 LIN28B RBM4 TMBIM1 CEBPB MLLT6 NUDT4 PPP1R10 PTPRF NIPBL KMT2D CLTC HDAC2 AKAP8 ACTR6 UBQLN1 S100PBP GSE1 ACTB HCFC1 HSPB8 STX3 RPL31 TBC1D32 RASSF1 TGFBR3 ZNF721 XPC RPL8 DCAF4 PTMA IPO7 AIRIM ZBTB37 HERPUD2 PCGF1 SEC63 ANXA5 ANKRD13C PPP1R9B RNF168 ZNF503 PKM SEC23A HNRNPA2B1 PUM1 APBB2 CCT5 BCAT1 SMPD4 HJV JOSD1 TFAP2C ATP6V1E1 RBM47 SOD1 NR2F2 SF3B3 IGF2BP3 CUX1 RPS3A HMGA1 KCMF1 NOP56 BCOR PDCD10 AEBP2 EIF4A2 TNS4 ZNF410 FBXW7 SLC30A1 FRMD4A HDLBP SERP1 ADAM9 RPL39 ARID2 SHROOM2 SIRPB2 FASTK PFKP TP53BP2 AOPEP FAM120A SPTBN1 RPL9 GAPDH TINAGL1 SART3 HSPA2 FDFT1 MTSS2 ATG12 CTTN RAC1 PRCC LMX1B TMEM52B LMNB1 SNX18 RGS10 SEC31A STK24 ELOVL1 ATP1B3 ZMIZ1 GTF3C4 SP6 ITGA6 TRAF4 S100A11 PTGES3 TARS1 RHOF RIPK4 TNFRSF21 CKS2 SEH1L ACTN4 FOSL2 MSMO1 RHOA ENO1 RPLP0 SERBP1 EIF3A DDX17 GART TENT4A ZNF580 PTBP1 MYEOV DLG1 TOGARAM1 BHLHE40 TSPAN14 HIF1A MYOF CDC42EP3 ZBTB5 HSPG2 PGRMC2 NCAPG FLVCR2 UPK2 CLIC4 MASTL IER2 COQ8B PXN ERVW-1 LAMC1 PEDS1-UBE2V1 SCYL2 SLC5A6 ATP1A1 CCNL1 HNRNPDL DUSP14 TRA2A PLK2 SLMAP SNX2 AAK1 CALM2 PTPN12 RPS15A CSKMT BAG3 CSRP1 B3GNT2 JARID2 MRPL18 MPRIP SLC33A1 SLCO1B3-SLCO1B7 TSC22D2 ATP2B4 USPL1 CSRNP1 GPC1 TPM1 SLC7A7 ZFP36L2 C6orf62 TIMP3 S100A10 SAFB CDC42BPA HPDL TAF1D RO60 DDX3X PPP2R2A C12orf75 YWHAZ PRDX6 PHLDB2 SLC20A2 TOB2 C11orf68 RPL30 SOX12 PRAG1 LRP2 EPHA2 PROSER1 LGR4 SLC1A5 SAMD4A PTEN ZNF398 GADD45B RPL23A FASN FOXJ2 GABARAPL1 GABBR1 ST3GAL1 SH3RF2 PICALM DDX6 NUP50 RAB35 RIPK2 FLNB LUC7L3 ADH5 TRIP12 SLBP SPRY2 SLC16A1 RPL26 CTPS1 PLK3 CHORDC1 PPP4R3B RPS7 PPP1R13L TMEM40 PRPF40A SLC6A6 F3 SRRM2 PLEKHG3 CDK13 OSBPL3 JPT1 KIF3C CTNNB1 CLTA TRIM8 ITGA3 TUBB3 CCT7 ANO6 TRERF1 EGLN3 XPO1 ANP32A KHDC4 ANXA7 EZR MAML3 MGLL ZNFX1 NOCT ACAA1 STC2 DDX42 KLHL21 TRIM33 PDCD1LG2 SEPTIN11 TXNRD1 RRM2 NUDCD2 ZFAND5 MYL6 LAMB1 RPS8 FURIN CDV3 CITED2 HAPSTR1 FBXL5 SPTAN1 PBLD ARF1 PODXL PABPC4 ZBTB11 RCC1 FRMD6 MSL2 SP3 TERF2IP GULP1 SLC12A2 TAF11 NFIL3 ARRDC3 CNN3 H2AC20 FTH1 HCAR1 IFFO2 PPP1R15A AXL PIWIL4 CYGB ZC3H4 GSK3A TMPO GABPB1 HUNK CTSB TSLIG1 H1-0 CCND1 RPS27A USP1 CDCA7 PWWP2B LAMA5 MMRN2 MICALL1 RAB12 TACC1 TPM3 HSPA8 HNRNPF STS ACTR2 ARHGAP21 ALPP NRP2 CAPN2 SLC12A4 RNF217 HSPA1B MATR3 GATA2 NDUFAF3 ZBTB7B LPP EEF1D ADM FOXC1 SDC4 MIDN SPINT2 PATZ1 COP1 HNRNPK NECTIN1 ATP2A2 DPM1 LMNA CTNNA1 RPL12 PLEKHA6 YY1 ARHGEF2 RNF207 DOCK9 RIC1 PPP1CC NUAK2 ARL4C BRIX1 WDR43 TGIF1 GTF2I TOMM70 ANKRD33B POLR2B UBAP2 RPP25 SEMA6A PITPNB S100A16 CHD2 COL1A2 TUBA1C SP1 TNRC18 KLF3 PAWR SOCS6 ANKRD17 MYO1C NAA50 IER5 TXNDC9 ARF6 SMC4 HSP90AA1 ENO3 PHC2 LZTS2 MANF MSX2 ZFP42 RPL28 TRIO TJP1 YWHAE PIP5K1A SLC3A2 CRYZ SYDE2 TTI2 NFYA ATF3 RPL13A FADS1 RPL32 LYRM1 NXNL2 MFSD11 KRT19 RPL27A NMRAL1 SOX4 VCL MYADM DUSP8 PALM2AKAP2 MSI2 KLF16 RPL38 MZT2A PDLIM1 RPS12 NT5C2 RBBP6 SETD5 XRCC6 PTPN14 EXT1 EGFR MAP3K11 KBTBD6 RAD23B RUNX1 RUNX2 RPS24 HSPA5 RSL1D1 SLC2A3 DIDO1 TBCC ACAP3 TNIK RAPGEF2 PRORP BCL2L1 SLCO2A1 RPS18 SLC7A8 UQCRH PERP ITSN1 SLC38A2 FBN2 ASAP1 HNRNPUL2 NDUFV2 RPS9 SPRTN LRATD2 ENPEP CNBP USP32 NAA30 FUBP1 PDE12 BAIAP2 TYW1B IRS1 DAP3 ADK P2RY6 RPL15 ARID3A RACK1 RPL23 LMCD1 PPME1 ZNF277 CFL1 MMS19 OGA TRIB1 CREB1 AGRN NEDD9 RPS3 ZYX SMARCA2 ARRB1 GPBP1L1 CAPRIN1 IPMK NR4A3 PPP1R18 ASXL1 UBE2D3 SLC27A6 H2BC9 MCL1 TLN1 STK32C RPL22L1 ZNF207 SOWAHC EEIG1 UBN1 FHL2 SNX5 HEXB SLC38A1 ZNF703 RPL34 HDGFL2 EHD1 TPM4 PHLDA1 FOXO3 TPD52L2 GLUD1 RNF139 VGF PRKD2 ZNF146 F2RL1 ABCG2 TEAD1 ARPC2 COX20 CAPZA1 GPBP1 SCD BRI3 RPL7 BRD4 EEF1A1 RSRC2 ZBTB10 ANXA11 ZFP36L1 DAG1 BRD2 GSK3B WWC1 EFNB2 PLXND1 AKT1S1 MAPK1 STT3B COL4A2 CDKN1A MCEE SLC1A3 CDC20 SEMA5A PPAT KIAA1217 SQLE OAZ1 SPAG9 TRPV2 CMIP IGF2BP2 CPEB4 LIMD1 CSNK1A1 SEPTIN9 HSPD1 JPH2 SCAMP4 PLEKHF1 FLII PIK3C2A EIPR1 EIF4A3 IRX2 HNRNPA1 CD24 TRIP10 PYGL FAT1 CCDC18 IER5L WNT11 CENATAC KMT2E NACA ITGB1 MPZL1 RPSA IGF1R GGNBP2 KMT2A ATP6V1D SPINT1 CNN2 IQCJ-SCHIP1 PEAR1 MYC ITGA2 GFI1 TRIM59 MARCHF4 GADD45A RNF170 SLC25A39 DUSP4 RPS13 VEZT LDLR RIC8A RPL35A NOP58 SKP2 MDM2 C21orf58 SOX13 LMO4 WEE1 CSNK1E MYCN NUP155 RPL37A SLC25A6 FLNA LRBA NEK6 RAP2B KRT18 CAP1 ANXA2 PAPOLA NR2F6 ZFAND3 FBXO5 UBL3 RPL3 SRSF1 CD2AP GAB1 VMP1 NDUFS1 SLK VCPIP1 BAG4 CLDN4 DDX11 CACYBP CSPP1 TAGLN SMAD7 AJUBA ADAMTS1 SLC9D1 ZNF217 LIPG DMXL1 TIGAR SRSF3 TBL1X SPRY4 HSPH1 CD274 GATA3 DLC1 RALBP1 RPS19 VASP RABGGTB FKBP1A SRF DIAPH3 BZW2 ST13 UPP1 ADGRL2 IGF2BP1 GATA6 CRYBG2 ATP5MK ARID5B SLC17A5 TFAP2A DNAAF2 MFHAS1 CDC42BPB CDH1 TAGLN2 SLC7A5 IRF2BP2 PLEC OSBPL11 GPRC5A AXIN2 RNF10 AHNAK TDRP TMC1 NPM1 YBX1 CDK6 ACTG1 KHDC1 YOD1 RBM14 CDC42SE1 HNRNPD PPP1R15B UBTF SIAH2 CRKL MORF4L1 IRF2BP1 NCOR1 NABP1 EIF4B RPL24 GTPBP3 INF2 TENT5A CENPL NRDC EGLN1 GNAS BCL2L12 TUBB6 TUBGCP6 MRTFA GATAD2A RBM15 DNAJA1 TEAD4 ZBTB7A HILPDA ARHGAP11A ERRFI1 ZBTB1 WNT5A

Column: 41598_2024_55189_MOESM3_ESM.xlsx-Broad_domain-associated_genes-ST
Genes (746): CLTC ATP1B3 AMD1 SF3B1 CBLB UBE2H TIMP2 ACTG1 RHOBTB1 POLH KRT8 RAB17 MED13 GARS1 IRF2BPL RAP1B NRBF2 ZNF277 SAT1 NCOR1 CYP19A1 CEP68 DYNLL1 AMOTL1 NUP50 PAXBP1 MYL12B CFLAR PROSER1 SH3RF1 SETD5 SDC4 MTMR10 U2AF2 ABCG2 MFSD12 ARID5B TFRC ARRDC3 TRIB1 MAP4K3 FDX1 SNX5 TRIO AFF4 RHOF CLIC3 UBC SQLE VGLL3 RABGEF1 STS CREB1 MYL12A ARF4 SWAP70 ZNF114 GADD45G IGF2BP3 EDEM1 WNK1 BRIX1 SLC30A2 OBSL1 USO1 NR3C1 PPP2CA MAN1A2 PIK3CB ST13 NT5C2 CHD2 CCSAP ATAD1 DIAPH1 GCM1 HNRNPH2 TRIM33 USP43 KLF4 KDM6A TEAD3 MFSD8 ZNF236 AP5B1 RAB11A CALU RNF11 TAF1D ZFP36 LAPTM4A CSNK1A1 OAZ1 SLC38A2 KRT18 OTUD4 DUSP5 MSX2 MLLT6 LSM14A PLEC DHX32 KMT2D FBXL17 PRKCH KMT2E UQCRH H3C4 B4GALT1 RBM47 ERVV-1 EGFR REL MAFF UBTF NFAT5 FIGN PIK3C2B SCIN CRIM1 SART3 MPRIP DYSF EZR GBA2 FOXO3 SET TSPAN14 RPL12 DDX3X DMXL1 ZBTB10 ACOXL GRHL2 CDK12 PPP1R15B RABGGTB SLC11A2 GNE SLC7A5 SIAH2 PLK2 SEMA7A SEC11A PAN3 OSMR ALKBH5 TRIM7 GTF2I PTDSS1 GSK3B KMT2C BTG2 MCFD2 AKIRIN2 GPR78 LIPG CGA KCNJ6 IRAK4 MIDN PHYH TGFBR3 MAST4 HSPA5 ARL6IP6 VGLL1 CGB7 TLE3 DHRSX ARPC5 PTP4A2 TNFRSF10B MOB3B CTSB CYGB PRKCZ KDM2A HNRNPH1 RBM14 PXDC1 SMARCA5 GGNBP2 PPP2R2A MAML3 HERPUD2 ACLY RHOA VPS37A LATS2 GSPT1 MYLIP SHC1 SLK ARID1A KARS1 NFKBIA EPC1 PPME1 TSC22D2 RSL1D1 ZC3H4 SEC31A PWWP2B PSMB1 POLR1D SAFB SPRY4 ZNF461 FOXO4 USP48 LCMT1 SOX4 TPR YY1 GATA2 NR4A3 ARHGAP21 SLC20A1 CLK1 SRSF3 EIF3A TOB2 ZNF600 MINDY2 NUP153 HNRNPC RCC1 OGT PDIA3 NIPBL KYNU MAP3K8 HSPB8 VCP PABPC4 H2BC17 APPBP2 ELF3 DACT2 JUND CTBP2 CALR MORF4L1 GSE1 USP3 ELF1 ZNF721 LIN28B SIK3 BCL2L1 SLC9A1 RAI14 ATF6 VAPA MSMO1 OAF PGF SYNJ1 SPRY2 PKIB RSBN1L C1QTNF1 MAOA PTPN21 ARL4A ZNF217 LMNA TNFAIP3 ADAMTS20 USP9X EP300 RAB1A ATF4 ACER2 RIPK2 RYBP CNNM2 RPL23 RELCH ADAM12 SLC30A1 SFPQ GNAS SRPK1 SBDS YWHAZ ATOSA SLC16A5 SLC49A4 NECTIN3 KHDC4 SLC3A2 GTF3C4 ZYX BASP1 FRMD4A FUBP1 ATP10D SPEF2 ACBD6 ZNF320 GABPB1 LRRC1 RNF168 GOLPH3 ITGAV TIGD2 TUBGCP6 PIP5K1A DNAJC3 TFPI2 HSD3B1 RAB14 CYP11A1 CSPP1 SLC60A2 SLC7A8 TRA2A FHDC1 HNRNPD RGL2 NABP1 GALNT2 SLC39A8 NHSL1 TMEM150A LARP1B ESRRG TLK1 ADGRG6 LMO4 FDFT1 ATG5 TIAL1 LGALS13 ATF3 SERBP1 N4BP1 AFF1 WEE1 FDPS PCDH1 PCGF2 ERRFI1 HOPX SLC38A1 CYP51A1 FOSL2 TM9SF3 RDX GNAI1 WNT5A HAPSTR1 H4C16 FBXL5 PPP6R3 RASA1 AEBP2 C6orf62 RPL3 ITPRIPL2 ATXN2 GULP1 GLRX LUC7L2 CPD UBAP2 VHL RPS18 TIGAR TFAP2A MARCHF7 MDM2 PPP4R3A BCR DNAAF2 PTGES3 NABP2 PURA PSG8 VCPIP1 DPM1 ATIC ZFP36L1 TCHH COQ8B ZNF367 LOC128092253 IGF1R IER2 ERVW-1 DUSP6 CLIP4 KIF5B LCOR PBLD TRIM25 SNX2 MAN1C1 EIF4G2 CNBP CLIC4 CPEB4 IER5 ANKRD13C DSE FANCA SEC63 ZNFX1 MCL1 SLC2A1 NUDT4 HNRNPF FBXO11 EIF4A2 ERBIN H2BC21 BCL2 ACKR2 ZBTB35 DUSP4 ITM2B JMY NCOA3 EWSR1 EXT1 CREBZF MARK3 SEPTIN2 PPM1D NIBAN2 ARHGEF12 TPD52L2 PSG6 ZFC3H1 UBE2D3 MSL2 RNF19A NBEAL1 TMED2 UBE2B TAF11 SEMA6A MTUS1 PIM3 SLC16A3 FNDC3A BRD4 PPP1R15A RNASEK RPS7 TBX3 FURIN SOCS2 GRAMD2B CHD1 BZW2 ZNF292 PAFAH1B1 SECISBP2L ESAM BRD2 MME TEX30 PPP1CB RNF139 PLIN2 RCN1 SUV39H2 PPP1R10 ACOX1 IFRD1 ZFAND3 RHOBTB3 ZNF165 VMP1 SHANK2 BRWD1 CTNND1 RIC8A KDELR2 CPNE1 ETF1 ADAMTS6 RNF170 TRIM24 CITED2 FAT1 ARID1B RSPRY1 SLC7A2 SYNE2 ADGRF3 PTTG1IP IGF2BP1 MBTD1 FBN2 DNMT3A UBE2D2 NOP58 PGCKA1 SPINT1 PURB RPL24 CSRNP1 USP38 SAR1B TUG1 RAB2A CDK6 CD164 ATP2A2 NFIL3 CARD16 SLC35E1 RASAL2 IGSF5 FAM43A TOGARAM1 ANP32A CEMIP2 CREB3L2 OGA CTNNB1 TRIM8 QSOX1 SRSF5 RSRC2 CSRP1 OPHN1 PGRMC2 WDR26 TINCR GPBP1 ZNF207 C1orf115 NDUFAF3 ANKRD17 TRAPPC13 ZFAND1 CDC42EP4 SIAH1 SESN1 SRRM2 MAFK TGM2 IRF2BP2 TXNRD1 SMAD4 RPS9 ZNRD2 SGPP1 CUX1 SLC33A1 VPS26A LRIF1 GLDC RICTOR HNRNPDL H2AC6 RIPOR2 ECH1 CEP85 ARL4C ERV3-1 MFSD11 TUT7 HNRNPA1 CEBPB TLE5 TET2 IRF2BP1 SP3 ATAD2B PHLPP1 ANXA5 STK17A ST3GAL4 ATP11A CAMSAP2 UBQLN1 BTBD7 BPGM POLR2A ZFAT CSGALNACT1 UPP1 GABARAPL1 GLCCI1 EEF2 ACTR6 LIFR S100PBP RANBP9 ADM RAB11FIP5 SP1 CTNNA1 ELK1 IGF2BP2 FAM107B ZNF703 ENPEP LEMD3 AP3S1 TARS1 ALG5 TSC22D1 UNKL RBBP6 CDKN1A TINAGL1 RCOR1 MBNL2 UPK2 RPL9 ZNF281 SLC12A9 CRKL BBC3 DYRK2 JOSD1 PAWR SELENOT PTEN ADAM19 TNRC18 PAPPA SDCBP PPP4R3B CRYBG2 ATG3 PDCD6IP LGR4 ARHGAP24 WASHC4 HNRNPA2B1 DCP2 PDXK PGAP6 NUS1 RNF10 DAB2 TENT5A LDLR STARD4 ATP6V1E1 NRDC SNAP23 CSF2RB RPL15 NPM1 POLR2B PTP4A1 PISD YME1L1 ACTMAP HNRNPK PLCXD2 COTL1 SUPT5H ARF6 MAPK6 COG3 ACSL4 DNAJB9 NUFIP2 PPP1R13L CPEB2 HMGCS1 PRDX1 TALDO1 XBP1 TMED7-TICAM2 GATA3 NT5E C14orf119 PDE4D PCF11 STT3B SLC5A6 GART GLUL BTG1 ST3GAL1 TGIF1 SPRTN MISP3 RACK1 HERPUD1 HCFC1 PHYHIPL EIF5B YTHDC1 NDUFV2 SLTM SMAD7 GADD45B WASL HSPA8 RBBP4 RBM15 SDC1 JARID2 STAG2 KLHL21 HNRNPA0 SLC39A9 GAB1 HNRNPU TFAP2C CASP4 FLT1 BRI3 CLTA SGK1 RAB10 DYRK1A SMARCA2 CDK13 TPBG SVEP1 CMIP COBLL1 PLEKHA6 UBN1 QKI DVL3 NACA FLVCR2 CCNL1 DDX6 SCYL2 PSG3 ERBB2 EPAS1 PPP1R9B JADE2 AAK1 CRAMP1 ITPRID2 SRP54 TACC2 YY1AP1 ALG2

Column: 41598_2024_55189_MOESM3_ESM.xlsx-Broad_domain-associated_genes-EVT
Genes (1027): CDR2 TLN1 BCORL1 PSMA3 PHLDB2 TM9SF3 FUBP1 HNRNPK GLS CCNE1 RAP1B CLIC4 SLC7A2 GSE1 ENO1 COL4A2 EIF2S2 ZMYND8 ARL6IP6 PSAP SLC7A8 SMIM14 KDELR2 SEPTIN9 MAP3K8 RIC8A PTH1R TIGAR FNDC3A ACLY TRAK1 XBP1 TUBB PDCD6IP ACTN1 NACA ABHD17B TMC1 PDLIM5 RAI14 HNRNPU TFAP2C PPP1R15B PPP2R5A SERTAD2 KDM6A SYDE2 PEBP1 HEATR5B BAG3 RNF139 PPP4R3B SEC31A MAN1A2 YWHAB GCAT TUFT1 ACTR3 HSPB8 CSRNP1 GNB1 CRTC3 RPS27A ZFC3H1 RPL13A PCSK5 HTRA4 FHDC1 NR3C1 PCNT BCR PFDN5 HNRNPDL FAM78A CLIC3 ZNF217 ARMH4 LRRC32 GADD45A PCGF2 RPS15A PSMB2 DSE RPRD2 TLE3 SOWAHC MNT ADAMTSL4 LIMA1 U2AF2 MKRN2 ARID5B FHL2 RPS18 TAF5L PPP1R10 VCL TEAD1 UBE2K RSBN1L ARID2 ADGRG6 HEXIM1 FNBP1L CCNL1 TNRC18 FGD6 IRF2BP2 HNRNPA2B1 CAMSAP2 KAT14 GPBP1 EZR PWWP2B SIN3A YTHDF2 USP38 FIGN TMEM150A PHF23 ODC1 TRAPPC13 CPEB4 ZNF326 DOCK5 TARS1 RPS7 SEMA4C ATIC BBC3 GTF2I CWF19L1 CYREN CLDN4 H3C4 NDFIP2 AFF4 SF3B1 LAMA4 MSX2 HMGCR SNX2 CRIM1 GYS1 FAT1 ACAP3 EGLN1 CAPRIN1 AHNAK HNRNPH2 KHDRBS1 SESTD1 PKM TRIM7 LGALS3 RAB2A UBE2E1 LIMD1 YY1 PTPN4 TSC22D1 AMD1 SLC25A25 GPBP1L1 VPS26A HS6ST1 NUP153 PDGFB PRCC LIFR BZW2 DUSP14 TIAL1 RPS27L SDCBP SMARCA2 TUBA1C BHLHE41 ADH5 PGF TRAF4 ANKRD50 PLEKHA8 MAFG PURA STK24 SLC39A1 CTNND1 LDLR HOMER1 SETD7 MFAP5 GGCX MACF1 MTHFR DUSP5 ZBTB25 MMP14 GFPT1 PTPN12 TOMM70 MSH6 DIP2B MSL2 CCDC85C TOGARAM1 WDR89 DNAJB9 CNBP RASL11B HUNK UBE2D3 ERVV-1 EFNA1 MKLN1 NOCT UBL3 EIF4H H2BC5 SOD1 UBC ACTR6 SLC16A3 AXIN2 MED13 SSR3 RIPK2 RPL17 NUP155 TRIB1 SLC71A1 TMEM50A SRSF2 TRIP10 COBLL1 RPS8 USP48 MAP4K4 SART3 ADAMTS20 PANK2 YY1AP1 TRAM2 PLSCR1 SEPTIN11 ACBD5 PABPC1 PRPF38B TLE5 GNA12 TGFBR3 HNRNPA3 DPM1 ITGB1 GRSF1 HADHA FASN NABP1 MBNL2 MTUS1 SLC2A1 ARPC2 ARL6IP5 ING1 RSPRY1 CIMAP1B NCOA3 SLC39A8 CSNK1A1 ERBIN SHC1 CFL1 NXNL2 HIF1A ZNF777 ADAMTS6 SFPQ MYO1E OAZ1 TXNDC9 MIDN TIMM29 QKI ZNF703 HUWE1 RAPGEF2 ITSN1 PRDX1 CDC42EP4 EPAS1 USP32 EMC8 SP1 CYP11A1 ARF4 PAPOLA HPGD SMC4 PHLDA3 SLC1A5 RPS12 UBTF ASCC3 CTBP2 REST TMUB1 FNDC3B PPME1 MPZL1 SLC39A9 KLF3 MCTP2 IPMK TBC1D10A RPL3 MCM3AP STARD7 TAF11 ACOX1 ZBTB5 MKRN1 ARHGAP45 GULP1 CUX1 NFAT5 MXRA8 KIF11 RBPJ GART NRIP1 ZSWIM8 HNRNPR KDM2A KANSL1 ARHGAP10 HSPA8 DLX6 MGAT4B ATP11A SOCS6 SKP2 PROSER1 BRI3 GRHL1 DSEL SWAP70 GLCCI1 TRIM33 MSMO1 TOR1AIP1 INF2 BRD2 BDNF B2M F11R C1QTNF6 SUV39H2 BMP4 PDIA3 HCFC1 CNOT11 ZFAND3 NR2F6 CHML RGL2 FOS STT3B OSGIN2 KMT2C C6orf62 RHOF SPRTN RANBP9 PLXND1 ARFGEF2 CHD2 METTL6 VIRMA PPP1CB CREBZF TOMM20 GATA3 TRIM8 TUT7 CCNG2 SPAG9 SNX1 NR2F2 ACTN4 EPM2AIP1 CTNNB1 MORF4L1 NPAT HNRNPH1 TMBIM1 PLXDC2 ANXA5 AP5M1 PAN3 ARL4C UBAP2 ARHGEF2 TERF2IP HCAR1 BAZ2A RNF170 NCKAP1 ADGRL3 MYL12A SMAD3 DCAF4 RUNX1 UBASH3B ACKR2 MGAT1 ESRRG TSPAN14 FURIN MFSD12 GOLPH3 LCMT1 PTCD3 SH3RF1 KRIT1 CSPP1 EIF3A ZNF592 WDR26 FAM13A ZBTB41 COX20 CPEB2 PLEKHH3 HEY1 SLC33A1 H4C16 WWTR1 H2AC16 OGA RAPGEF1 SH3BP4 EVI5 ERBB3 RHOA DCAF6 FZD5 TEAD3 PHLDA1 TFAP2A TOP1 ROCK1 AAK1 KCMF1 CD164 KMT2E DHX32 KLF16 RAB30 CPED1 SP6 WNT11 ACTG1 HNRNPF SRP54 CMIP SNX5 PIK3R1 S100A10 SETD5 ATG12 NPM1 ETF1 TECR RXRA ST13 CGB7 RAC1 TENT5A NFIL3 CPSF4 MEIS2 RAP2B RNF168 WEE1 IGF2BP1 NAA50 BRD4 MAP4K3 RBM26 ATN1 H2AC17 TRIP12 DDX6 SQLE GATA2 RSL1D1 SCYL2 KLF10 RCC1 ASCL2 NBEAL1 BTBD7 NCOA1 NECTIN3 PLIN2 LYN LRRC1 UGP2 SOCS2 SLC30A1 HSPA4 AOPEP LNX2 CHD3 ZFAT RPL7 PFN2 KPNA4 GBA2 EIF4A2 STAT6 TOMM6 SLC38A1 STK10 ZBTB37 NUDT5 DHX29 TET3 GSK3B IER5 GNAI1 APPBP2 STXBP5 SESN1 ZNF207 C1orf21 VHL RAB10 SRSF1 EEF1D STRN DUSP1 MGST3 PKP2 SASH1 CDK17 EIF4A3 HSPA5 HNRNPA1 MCFD2 FLNB RASAL2 EIF4G2 MARVELD1 FEM1C ITCH YWHAZ FBXO22 HDLBP SOX4 DNAJA1 NFYB SLC20A2 SGTB IGF2BP3 PTPN21 CRKL HILPDA PPP4R3A ATG4C ACSL4 ARPC5 WASL MIB2 RNASEK H2BC9 RPL15 TTC3 SRSF5 HNRNPD H2BC21 RPL23A PTPRF MAN2A1 HSP90AA1 RACK1 SLC38A2 IRX2 GLDC ISM2 GPC1 SLC10A7 RBM39 POFUT4 TCF7L2 MASTL SLC5A6 MBD5 RNF207 CALHM2 QSOX1 YBX1 CKS2 PPP1R13L SAMTOR WDR81 FNTA ITGA5 TAOK3 PIK3CB NR3C2 ATF4 SUCO ACTR2 ANP32A ENO3 DDIT4L PHC2 HLA-G LMNA RPLP0 NUAK2 LGR4 DOCK9 TAPT1 GJA5 NDUFV2 SEC61A1 CPNE1 RASA1 CDC42BPA ZC3H7A SLC9A1 NOTUM RPS6 ZFAND5 MAML3 CD47 USP1 PPP1R3B LHFPL6 PPARG MLLT6 PBLD KLHL21 ZBTB35 SEMA7A ESRP1 ADAM19 OSTF1 MARCHF7 NCOR2 RHOU RPL24 RBM47 ZBTB10 PPAT IQGAP1 PPFIBP2 ZNF570 ABCG2 HNRNPC CEBPA DSTN VTI1A RSRC2 SOS1 PLEC RBBP6 S100PBP LRRC41 EDEM1 COL21A1 TGIF1 STUB1 JMJD1C SYNJ1 PTEN SLC17A5 GATA6 RRM2 AFF1 FMNL2 EGLN3 IGF2BP2 ARID1A CDK7 ST3GAL1 UBTD2 CUL3 GLRX5 C12orf75 CD276 PRRC2B SP3 MPRIP PRP4K FSTL3 EFNB1 CDK12 MIDEAS TACC1 IGF1R ADAMTS1 GAB1 FEM1B RTN4 PGP EEF2 AFAP1 PTPN3 TOR1AIP2 ARRDC3 PURB MZF1 FOSL2 ADM COP1 LAMC1 PSG3 NEK6 HSPG2 AKIRIN2 STIM2 KLF6 ARL5B PICALM TPP2 NAV2 DLX4 PRDX6 FKBP3 CDK6 MGAT4A TSC22D2 RAP2C FDX1 RPL9 POLH ARID4B SELENOT DIDO1 ARHGAP21 SNX18 NOP58 ZNF292 LSM14A MFSD8 DVL3 DIO2 SYNCRIP TRAF7 DYRK1A MANF CREB1 DNAAF2 DNAJC30 TGFB2 RBM15 ADAM12 NSD3 CACYBP SIAH2 OTUD4 DAZAP1 ELP4 EHBP1 ATP5F1C ZNF462 SLC25A15 RAD1 ARNT ANXA11 SGPP1 TUBB6 TLCD1 CBLB ZBTB7B TIA1 MVP PXDC1 FLVCR2 NET1 CAP1 ALKBH5 PDE6H SNX14 NFKBIA DAG1 RPS29 ST7L PNRC1 GRAMD2B SPIN1 BMP2K LENG8 HERPUD2 CTDNEP1 SF3B3 TOB2 SBDS DSP ACTR1A CDC50A RASSF3 TBX3 TMCC1 ZFP36 SPRY4 NUDT4 LY6E SLC38A9 LZTS2 DDX3X RABGEF1 RPN1 VGLL4 JARID2 SLC3A2 SNX24 HMGB1 GRB2 TET2 ALDOA MBD6 PPM1D DGKZ CTSL FAM89A MAP4 SAMD4A HSP90AB1 C6orf141 C6orf120 PRKD2 KRT18 PPM1L PRKD3 CCNY TRA2B UBE2H ZNFX1 PLEKHJ1 MCL1 PAWR SH3BP5 TAF1D VGLL3 U2SURP ZNRF2 RCC2 VMP1 RELCH FLT1 TNFAIP8 PLPP3 MYC CMTM4 ATAD1 ENAH RBBP4 WTAP IER5L TENM3 HTRA1 SETD3 ING2 TRMT1 FGFRL1 SAFB2 KCTD12 DMTF1 ATF6 UBE2M SLCO4A1 OSBPL3 BCOR CLK1 ERVH48-1 PTGES3 ACER2 RAB40C MINDY2 EIF4B DUSP4 PTDSS1 RABGGTB PIM3 GLUL ZNF436 ACBD3 GM2A LIN28B LIN37 MGAT5 PGAP1 MYO6 RAB35 UTP18 VASP LASP1 UPK2 DLX3 PRKAB2 CHSY1 FMR1 ARF6 PDCD1LG2 ELF1 MTSS2 UBE2Q2 USP3 RPS9 ASH1L SLC12A4 VCPIP1 PFKFB4 ZBTB11 HCFC1R1 SCD ANKRD10 GLI3 GAPDH NR6A1 PFKP SHLD2 PERP GPR78 PPP1R12A PPP2R2A HJV BIN2 CCSAP SRPK1 RAP2A ZFP36L1 MLLT3 DR1 POLR2B DDX5 PTCH1 JADE2 FLII IQSEC1 PLK2 BTG1 NAP1L4 TMEM138 SLC4A2 DDX42 FDFT1 KDM6B DDX17 SGMS1 ZYX ZCCHC2 JPT2 ASAP3 C2orf72 TRAPPC12 FAM43A FOXO3 UBR3 ARID3A GGNBP2 PSMB1 PGRMC2 DEPDC7 MCEE TPM1 RNF111 PIP5K1A PHLPP1 TLK1 SERP1 SRRM2 PXN TRIM71 C1orf115 TGFBR2 FBXO11 SMIM13 SLTM SMG7 TNFAIP3 UBE2B RAD23B SRSF3 H2AC6 TALDO1 MICALL1 ANXA2 MDM2 GARS1 SNAI1 DHRS3 TNKS2 MBNL3 VGLL1 GCM1 IER2 NDUFAF3 EIF4G1 ANKRD17 EEF1A1 SLC49A4 CITED2 CSF2RB MAP3K11 SACK1G PTP4A1 LMO4 BICRA PMM2 IRF2BPL MICALL2 ZC3H13 CDC42SE1 ATP7B SLC1A3 CYGB RO60 RMND1 ILK BAG4 FRMD4A EGFR

Column: 41598_2024_55189_MOESM3_ESM.xlsx-Broad_domain-associated_TFs-TSC
Genes (139): LIN28B GATAD2A CITED2 AKAP8 CREB1 SMARCA2 CSRNP1 DDX3X EGLN1 GATA6 IER2 ZNF503 ASXL1 TEAD4 ELF1 ZC3H4 PTEN CTBP2 BRD4 CTNNB1 ARID5B NR2F6 GABPB1 FOSL2 KMT2D IRX2 ZBTB7A NFYA ZBTB7B TRIM33 ZBTB37 GATA3 MAML3 YBX1 SRF HCFC1 GTF2I NCOR1 KLF5 ZNF721 LIMD1 SOX4 LMO4 BHLHE40 BRD2 HDAC2 FHL2 TRIB1 PHC2 FOXC1 ATF3 PTCH1 ZNF410 MYCN CUX1 RUNX2 ARID3A TFAP2A MMS19 GATA2 SP1 ZMIZ1 ZNF277 ZNF207 SAFB SMAD7 JPH2 TSC22D2 ZNF146 GPBP1L1 BCOR ZBTB5 ATF4 MAPK1 LMCD1 SP6 SP3 KLF16 PATZ1 TAF1D KMT2A TFAP2C DIDO1 TGIF1 MSX2 HMGA1 TEAD1 HEXIM1 RUNX1 POLR2B TRERF1 RNF10 XRCC6 CEBPB YY1 IRF2BP1 MYC CHD2 ENO1 HIF1A MLLT6 NR4A3 NR3C2 ZBTB10 FOXJ2 ZBTB11 ZFP42 JARID2 DDX11 TBL1X ARID2 ZNF398 NACA NR2F2 PCGF2 WNT5A ZNF580 TAF11 SOX12 SOX13 LMX1B GADD45A EEF1D ZNF703 FLNA ZNF217 FOXO3 CENPT ZBTB1 UBTF NFIL3 KLF6 GFI1 GTF3C4 AEBP2 HSPA8 GPBP1 KLF3 HDGFL2

Column: 41598_2024_55189_MOESM3_ESM.xlsx-Broad_domain-associated_TFs-ST
Genes (139): PAXBP1 EPAS1 GRHL2 ATF3 EWSR1 TFAP2A TRIM24 VGLL3 JUND ATF4 CSRNP1 RCOR1 GCM1 ATF6 KDM2A SUV39H2 TNFAIP3 KMT2D ZNF320 SAFB TIGD2 ZFP36 NRBF2 MLLT6 TSC22D2 ZBTB10 SMAD4 IER2 ESRRG ELK1 BRD4 MAFK REL NFKBIA TEAD3 PURB PURA CHD2 ZNF367 TAF11 BTG1 ZNF461 SMAD7 ZNF207 SLTM NCOR1 SET NR3C1 SMARCA2 ZNF281 RBBP4 VGLL1 MBNL2 AFF4 MAFF CREB1 TLE3 TET2 ZNF721 RNF10 CTBP2 MSX2 CREBZF POLR2A SFPQ TFAP2C SP3 ELF3 GATA3 ELF1 TSC22D1 CITED2 POLR2B XBP1 AFF1 LIN28B TRIB1 SP1 RYBP HOPX ARID5B KLF4 ZNF703 JMY PCGF2 NACA NFIL3 ZNF600 ZNF165 CHD1 ZC3H4 ZNF217 TAF1D ZFAT GTF3C4 HSPA8 CREB3L2 UBTF MED13 CTNNB1 DDX3X ZNF292 NCOA3 SOX4 FOXO4 CEBPB HCFC1 GABPB1 PTEN NFAT5 JARID2 ZNF114 TBX3 ZNF277 BTG2 EP300 LCOR ARID1A ZNF236 ARID1B TGIF1 BRD2 NR4A3 KMT2C FOSL2 WNT5A LMO4 GATA2 GPBP1 AEBP2 MAML3 YY1 TRIM33 CUX1 FOXO3 ZBTB35 IRF2BP1 SMARCA5 GTF2I

Column: 41598_2024_55189_MOESM3_ESM.xlsx-Broad_domain-associated_TFs-EVT
Genes (184): DDX5 VGLL1 TCF7L2 MBD6 TGIF1 TET2 CSRNP1 VGLL3 KLF16 GATA6 ZNF436 LIN28B PFDN5 CREB1 DLX4 RBBP4 MAFG SMAD3 ZBTB35 NACA CHD2 DMTF1 DLX6 KLF10 ZMYND8 HNRNPR BRD2 ELF1 BCORL1 EEF1D AFF4 NCOA1 ZNF777 CITED2 SFPQ SIN3A KDM6B TET3 MSX2 PPARG ZFAT IER2 LMO4 HMGB1 NFYB UBTF MZF1 ZNF326 ENO1 GLI3 TLE3 MEIS2 ZNF570 NFIL3 ASH1L ESRRG MYC STAT6 FOSL2 MED13 HEXIM1 TFAP2A BCOR ZNF462 CTBP2 ZNF592 BHLHE41 SP6 TAF11 EGLN1 NFAT5 PTCH1 NRIP1 FOXO3 NFKBIA TRIM33 ARID1A ZNF217 KLF6 XBP1 ARID2 ZFP36 GATA3 RXRA ZBTB10 ARNT ZNF207 CUX1 CEBPA FOS SUV39H2 TRIB1 MLLT6 ATF4 TAF5L POLR2B DLX3 ZBTB37 GATA2 NR6A1 PCGF2 GADD45A PURB GCM1 CTNNB1 SERTAD2 SP1 SNAI1 EPAS1 BAZ2A HIF1A SP3 HEY1 ASCL2 NR3C2 GPBP1 GPBP1L1 TEAD1 MLLT3 HCFC1 NCOA3 ATN1 TBX3 SMARCA2 ZBTB25 DIDO1 DDX3X NR2F6 TFAP2C TEAD3 PHC2 SLTM PLSCR1 ARID3A ZBTB7B TNFAIP3 YY1 RUNX1 PURA ZBTB5 KLF3 JMJD1C NR3C1 ZNF292 JARID2 TSC22D2 CREBZF AFF1 ANKRD10 MAML3 HSPA8 NR2F2 MBNL2 IRX2 SAFB2 ZBTB41 LIMD1 SPIN1 PTEN ZNF703 DR1 ZBTB11 KDM2A BTG1 CHD3 ARID5B TSC22D1 FHL2 ARID4B RBPJ VGLL4 REST BRD4 SOX4 NCOR2 ING1 YBX1 ING2 TAF1D ATF6 MKRN1 MNT NPAT GRHL1

Column: 41598_2024_55189_MOESM4_ESM.xlsx-Sheet1-EVT_Up
Genes (897): DNAJC4 RNF31 FADS3 ID4 LIFR TMEM132A GPX3 MXRA8 PHF1 DSEL MYO1A OAS1 MT1F SH3PXD2B INSL4 ALDH16A1 XG PHF11 NBPF20 TLE6 ELMO1 COG1 MT-ND1 SEMA4B TLE2 TCEAL4 LRRC3 NPIPB13 PLEKHM3 WIPF1 GLMP FAM47E FES IFI27 DLX5 LAIR2 DOCK5 SRPX SCARB2 ACADVL PANX2 GALK1 CSH2 ERAP2 MST1 RASGRF2 ARHGEF16 REPS2 SLC39A13 KCNK13 ACSM3 CPED1 NTN1 SPDYC BATF2 RAC3 GNG4 CXCR6 LIMS4 CPT1A FGFRL1 SOD3 ERBB3 CLEC11A IFITM2 PPP1R14B AKAP19 SLC12A8 PSG1 NUCB2 CSH1 SIDT2 DIO2 LHFPL6 KRTCAP2 ACVRL1 TMEM134 ZPLD1 FLNA HEXB DDIT3 SP110 CAPG EXOC3L1 TAC3 SFTPD CYP8B1 FHOD3 ADAMTS4 CGREF1 NTN4 GPBAR1 MFAP5 TREML2 ABCC10 SNTB1 NPIPB5 LGALS14 AMIGO2 TNNI2 CHPF2 GH1 EPS8L1 CENPX LEP RGPD2 YPEL2 CGB1 PCED1B CTSD SYNE3 ADAMTSL4 APBB1IP CREB5 NOS2 FAM78A IL2RB HLA-G CPT1B ZC3H6 FN1 TMC4 ARHGEF2 LGALS13 DTX3L CLEC1A PIM3 NALF2 RENBP MT-ATP8 MYH6 MT-ND6 BACC1 KCNK4 TARBP1 SCUBE1 H2AC19 B2M MYO7B ARL14EPL TTC21A GADD45A CLEC7A CGB2 BTN2A1 SPATA13 AK5 P3H1 H4C8 ZNF439 MAST4 H2BC4 LRRC45 LIMS2 B4GALT4 WNT7A GDF15 REX1BD BSCL2 PTH1R MC1R ABHD14A RIMBP3 GPC3 CD200 ICAM1 QSOX1 MT-ND4L DHRS2 SDK2 SLFN5 ANKRD12 GSDMD TACR3 ACAN ZNF81 SLC16A9 NPR1 FBLN5 NGFR IER5 CRYAB NPIPB2 DERL3 PRG2 PLB1 CNTNAP3 XAF1 GPR108 EFNA4 SPARC TGFB2 MRNIP VIL1 PPM1N SLC6A4 MAFF PILRB LDLR ZNF552 ANGPT4 CNPY2 GPR78 FKBP2 CST1 SCYL1 ITGB8 C1orf54 TRIM56 FGFR3 PHYHD1 PAPLN ANXA4 DDX60L ADGRG6 SERPING1 SOWAHD NPIPA9 TIMP2 FBN1 GALC THSD4 AADACL3 CPXM1 TRPT1 CASTOR1 VAX2 C1QTNF6 SLC26A1 VTN H6PD TMEM35B SHOX2 CCDC80 MRC2 SLC52A2 IL20RA MRLN PIPOX IFIT5 HSPG2 DHX58 PAEP SLC6A2 MTCL2 SAMD9 PARP10 DRC1 POMK GPC4 CUL9 GADD45G FKBP11 MAP7D3 SLC5A2 NID2 NPIPB12 RGL3 DNAJC1 VCAN GH2 TOM1L2 TTR LOC114841035 HTRA1 TRIM47 UBALD2 MT-ND2 VEPH1 CGB8 HEG1 ADA PDIA5 PLAC8 GBP1 TLCD1 GPR141 WDR86 ATOH8 ABHD17C CAVIN3 ICAM3 COL27A1 NPIPB3 CASQ1 FBXL8 JAK1 TLCD2 SLC2A11 PDCD4 CRELD2 PHYHIP ADAMTSL1 APLP1 OAS2 C1QTNF1 CCR1 C1QTNF12 PODXL2 HBZ H2BC5 PLA2G6 FAM193B SYT12 TMEM219 SMAD3 SLC25A15 CHSY1 ZACN TREM1 HNMT ADAM12 TMEM50A MFAP2 GPR137 PPP4R4 PSG8 KCNE5 GPR132 DKK3 IGIP SYNE4 CHPF EFNB1 SPON2 CCK NPIPA2 BTN3A2 PLOD3 COL9A3 PCSK1N TAP2 MAN1C1 CARD16 MGAT5 SLC5A11 ZNF774 MX1 LZTS1 EGF HLA-C GDPD3 ISG15 MAN1B1 MT1H SLC30A2 KLF13 NCF1 SLC15A3 GAST NAGLU CHST10 SCARF2 TIAM2 MICALL2 ESAM NFASC HOXC9 IGSF8 YIPF2 ADAM19 AVEN CHAC1 ALDH8A1 FAM149A OBSL1 SMARCA4 CGB3 IL10RA PARP12 FRMPD1 TBC1D10A CKAP4 ALDH3B1 MFSD2A KLF9 CUL7 TRAPPC14 NOTCH2NLR TIAM1 ZBTB17 C1orf115 CHRM5 TMEM184A MMP11 BBC3 ACOT1 QRICH2 ELOVL2 PSG6 YIF1A BAZ2B NAPRT NOTUM CD63 GALNT3 NT5E ARHGEF1 GPR146 CLDND1 PSG5 PARP9 CREB3L4 NBAS ATOSA HS3ST1 RNFT2 SEMA3B GNG13 GSTA3 PHYHIPL NUDT18 EPOR TTC39C HLA-E NEXN GOLGA2 TICAM2 PLCD4 MT-ATP6 KYNU JAM2 PLOD2 ASCL2 H2AC25 OCIAD2 COMT PTGFRN TGFB1 GLRX ADAM8 TMC3 TSPAN10 PROCR BRICD5 FSTL3 WIPI1 SKIC2 SAXO3 FLYWCH2 CTSA ANTXR2 IFIH1 MT1X APOL1 CXCL14 PRSS8 HDAC5 TOGARAM2 COXFA4L3 TLE5 B3GNT7 HS3ST3B1 IL17RC CPZ H2BC12 FKBP10 TDRD6 HEXA GM2A DPP10 PLPP5 MAGED4B STAT2 ALPL DDX60 TBL1XR1 USP43 CSGALNACT1 VPS33B SLC25A35 IFITM1 PPFIBP2 CMKLR2 LDLRAD2 HUNK MEX3B PLOD1 MISP3 MT-ND3 TNFRSF18 POSTN JOSD2 EIF4EBP3 CDK7 SLC6A19 COL4A1 FAM174B RELB B3GALT4 AFAP1 ENDOU FAAH TMEM45A STRA6 SEC62 RILP CTSK MAP3K6 LOXL1 IGSF3 MMP15 ANGPT2 SERPINB7 IFIT3 H2AC6 CFAP44 H2BC21 CLK1 POMGNT1 DDIT4 RTN2 CEBPB MT-ND5 GRK4 IRF9 ST6GAL1 TMEM220 SON HCLS1 CIMAP1B DEPDC7 CLMB COL15A1 SELENOM RRBP1 VASP PXDC1 EPSTI1 KCTD12 TREX1 PKN1 ITLN1 ART4 PDCD1LG2 PPP1R7 SAA1 SLC29A1 FURIN EVA1B TMEM200A IFIT2 ARHGAP31 SLC8A3 DACT2 CORO6 ARSA TMEM91 TXNDC15 NIPAL2 LENG8 NOL3 HAPLN3 PSG9 SPDYE10 EOGT LY6K ERBB2 CD22 CATSPERH DPEP2 MSRB2 MT1E PYCR1 SGPP2 FIS1 PSG2 ARID4A PDE3B TLN1 PSG3 OASL PSMB8 IL1RAP OR2AT4 KISS1 ALG9 UBA7 RBM24 HAGHL TIMP1 APBB3 WWTR1 SHROOM4 KIAA1614 ZNF652 PIGG PSG11 TRIM38 ADCY7 SLC16A4 PRSS41 CA2 MT1G ENG TRADD CGB7 KCNJ2 POMC CTSO IFI30 LAMB2 TMED9 CRISPLD2 PLA2G10 RAB3C ANKRD24 GRN PLXNB2 MGAT5B SLC27A3 S100P N4BP3 ABTB1 MUCL1 APOC1 AXIN1 MAMDC2 PBXIP1 CCDC171 CYP11A1 MAPK12 MT-CO2 ABCA7 PRSS22 SERPINH1 SGSH RSRP1 AKAP9 THEM5 FBLN1 LHB MYL4 EBI3 BCL3 C1orf105 TMEM106A ASS1 CYS1 ADAMTS20 AP1G2 MCAM MT-CO1 CCDC78 MYMX NOTCH2 CEACAM1 SIPA1L2 COPZ2 NOXO1 DHRS3 STBD1 CSHL1 MMP25 ADM LOC122455342 MT-CYB CASP4 IFI35 LAMA4 CGB5 H1-2 JAG2 FLT1 COL21A1 ARSK RABAC1 PRSS21 SDF4 DLX6 PLCL2 TP53I13 HPSE SNAI1 SERPINE1 LPCAT1 IRF7 TYK2 PRCP PSG4 KIF26B GPR150 TPP2 PSMB9 PRDM16 MX2 FHIP2B TCIRG1 ARSD UXS1 SLC41A1 NFKB2 CD7 SPSB3 ISM2 TNFAIP2 PDIA2 IL1R1 PCK2 GJB7 PCOLCE2 HPN GPATCH11 BGN FKBP7 ASAP3 ECH1 HPGD VWF PECAM1 PGAP3 EFNA1 FBXO32 CIRSR CCL5 NOTCH2NLC NLRP9 CSF1R SVEP1 MMP2 TXNDC11 TMCO4 PAM DAPP1 SRRM2 CALHM2 USP18 WDR90 U2AF1L4 CRISPLD1 PHETA2 SEMA4C ITGA1 PTK2B MOCOS ATP6V1B1 FAT2 LY6E RBM43 PAG1 SLC2A10 PIEZO1 TYMP PLXDC2 PARP14 AAK1 SERPINI1 ISG20 FAM161B TAP1 PIM1 CFAP210 INHA CD276 PADI1 LTBP1 DGKI ELMO3 PTPRS LVRN GOLGB1 TFPI ARSG DNASE1L1 SLC39A7 ERICH5 KDELR3 CHST7 SLCO4A1 ZBTB3 COG3 HTRA4 CD55 KLHL5 HS6ST1 ENTPD1 MSRB3 SULT1A1 OAS3 CTSL MT-ND4 GPR32 SLC5A10 INAFM1 ZNF653 TAPBPL RASA4B VGLL3 SGSM2 CSF2RB PHKG1 PRUNE2 NPB PAPPA ANGPTL4 TSPO IFIT1 SULT1A2 MYCL MCRIP1 ZG16B CILP2 TRIM22 FLT4 KCNK12 PTPRF UBR4 RTN4R VIRMA APOL6 EVA1A ITPRIP LMO2 MAG P4HA2 APOBEC2 ATRAID ZNF564 TSC22D3 ZNF841 LGALS3BP PRKAG2 FAM163A NRDE2 SLC16A3 TMC6 SYDE1 AMZ1 TNFRSF8 TET3 ITGA5 PDE6H GBP3 ATP13A2 NBPF19 PLA2G7 BMP4 ASPSCR1 PCSK5 GPX8 GLIPR1 KRT86 FASTK LRRC8C SERPINE2 STAT5A PTGER3 DLK2 PLTP SERPINB6 POFUT4 PCSK6 CD53 SLC6A11 TMEM265 NPIPB15 ADPRH CLIC5 CXCR4 CPM TRIL FXYD5 MARVELD1 KIF12 CD68 CD37 MT-CO3 PSCA ITM2B YPEL3 LRRC32 COL4A2 SSH3 PXDN WNT10B CDRT4 PLPPR3 CGA IGFBP2 RHBDL1 TFPI2 SEPTIN3 SAA2 CDKN2B SYBU NBPF14 GCM1 TCEAL1 ZFAND2B LENG9 GCH1 SEMA3E B4GALT7 CHKB TMED3 SYNE1 GAA
